Paper: PMC7342185
Source: Rummagene, which extracts columns of genes from supplementary tables. Genes are given as human symbols even where the study used another organism, and not in the table's order.

Column: cjh-38-12-1001.nxml--PerCP-Cy5_5_PE-Cy5_5
Caption: 基于目前国内外的报道以及国内各大实验室的经验，本共识对急性白血病以及浆细胞肿瘤的MRD检测抗体组合给出了骨架抗体组合及备选抗体的推荐表（**表1**  推荐的微小残留病检测抗体组合CD45CD19CD56xCD38CD27
Genes (5): CD34, CD33, CD7, CD19, CD38

Column: cjh-38-12-1001.nxml--PE-Cy7
Caption: 基于目前国内外的报道以及国内各大实验室的经验，本共识对急性白血病以及浆细胞肿瘤的MRD检测抗体组合给出了骨架抗体组合及备选抗体的推荐表（**表1**  推荐的微小残留病检测抗体组合CD45CD19CD56xCD38CD27
Genes (6): CD34, CD7, MME, ANPEP, SDC1, CD19

Column: cjh-38-12-1001.nxml--APC
Caption: 基于目前国内外的报道以及国内各大实验室的经验，本共识对急性白血病以及浆细胞肿瘤的MRD检测抗体组合给出了骨架抗体组合及备选抗体的推荐表（**表1**  推荐的微小残留病检测抗体组合CD45CD19CD56xCD38CD27
Genes (5): CD5, PTPRC, SDC1, MME, ANPEP

Column: cjh-38-12-1001.nxml--Pacific_blue_BV421
Caption: 基于目前国内外的报道以及国内各大实验室的经验，本共识对急性白血病以及浆细胞肿瘤的MRD检测抗体组合给出了骨架抗体组合及备选抗体的推荐表（**表1**  推荐的微小残留病检测抗体组合CD45CD19CD56xCD38CD27
Genes (5): NCAM1, CD38, PTPRC, CD19, KIT

Column: cjh-38-12-1001.nxml--Pacific_Orange
Caption: 基于目前国内外的报道以及国内各大实验室的经验，本共识对急性白血病以及浆细胞肿瘤的MRD检测抗体组合给出了骨架抗体组合及备选抗体的推荐表（**表1**  推荐的微小残留病检测抗体组合CD45CD19CD56xCD38CD27
Genes (5): PTPRC, CD19, CD27, CD38, NCAM1
